Paper: PMC10912353
Gene lists read by software from the paper's tables and supplementary files (Rummagene). Names were converted to human gene symbols, whatever the organism studied; row order is not kept.

Column: mmc1.docx-5-Target_genes_name
Genes (20): COL1A1 ESR1 CAT PDGFRB COL1A2 VCAM1 CCN1 MCL1 JAK2 PPARG ERBB2 VEGFA BCL2L1 COL2A1 SERPINE1 SPP1 PLAU MMP2 COL3A1 RUNX2
